Source: Rummagene, which extracts columns of genes from supplementary tables. Genes are given as human symbols even where the study used another organism, and not in the table's order.

Genes (10): A1CF ACBD6 DHX8 DNAJB2 FAM3D H1-10 HIBCH MVK PHF3 SOCS3
Column: main.nxml-Table_2-EntrezGene

Genes (10): ADH5 CAP1 ELMO1 LRRN1 NMT1 POLR3F PTPN11 PTS RNPEP SLCO5A1
Column: main.nxml-Table_1-EntrezGene

Genes (102): A1CF ACBD6 ACHE ACRV1 ADH5 AMY2B AP1G2 ARFGAP2 ART3 BPIFB1 BRPF1 CA6 CACYBP CAP1 CCDC50 CD177 CHGA CRAT CSF2RB DARS1 DCUN1D3 DHX8 DNAJB2 DNM2 DPYSL3 DYNLL2 EGFLAM EHD4 EIF3J ELMO1 ERH FABP1 FAM3D FBLN5 FERMT3 FLNA GABARAPL2 GDA GLTP GSTA1 H1-10 HIBCH HMGB3 HNRNPA1 HTN1 IL20RB ILK INHBA IRAG2 JAK2 KLK13 KLK8 KRT20 LRRN1 MAP1LC3B MAX MDH2 MRPL55 MSMB MUSK MVK NEFL NMT1 NTM OPHN1 PDXK PHF3 PILRA PLA2R1 PLD3 PLEKHA7 PLXNB2 POLR3F PTPN11 PTS PUF60 PYGL QDPR REG4 RNPEP SERPINB1 SGK3 SLCO5A1 SNRPA SOCS3 SPATA20 STAT1 STMN2 STUB1 STX12 TALDO1 TMEM190 TMEM52 TPM3 UBA2 UBL4A UCN3 VEGFD VWC2 WFDC2 XDH ZFYVE27
Column: mmc5.xlsx-S3-EntrezGeneSymbol

Genes (99): A1CF ACBD6 ACHE ACRV1 ADH5 AMY2B AP1G2 ARFGAP2 ART3 BPIFB1 BRPF1 CA6 CACYBP CAP1 CCDC50 CHGA CRAT CSF2RB DARS1 DCUN1D3 DHX8 DNAJB2 DNM2 DPYSL3 DYNLL2 EGFLAM EHD4 EIF3J ELMO1 ERH FABP1 FAM3D FBLN5 FERMT3 FLNA GABARAPL2 GDA GLTP GSTA1 H1-10 HIBCH HMGB3 HNRNPA1 HTN1 ILK INHBA IRAG2 JAK2 KLK13 KLK8 LRRN1 MAP1LC3B MAX MDH2 MRPL55 MSMB MUSK MVK NEFL NMT1 NTM OPHN1 PDXK PHF3 PILRA PLA2R1 PLD3 PLEKHA7 PLXNB2 POLR3F PTPN11 PTS PUF60 PYGL QDPR REG4 RNPEP SERPINB1 SGK3 SLCO5A1 SNRPA SOCS3 SPATA20 STAT1 STMN2 STUB1 STX12 TALDO1 TMEM190 TMEM52 TPM3 UBA2 UBL4A UCN3 VEGFD VWC2 WFDC2 XDH ZFYVE27
Column: mmc5.xlsx-S4-EntrezGeneSymbol

Genes (21): ACRV1 ADH5 ART3 CAP1 CHGA DPYSL3 DYNLL2 FABP1 FBLN5 FLNA MDH2 NMT1 PDXK PLD3 PLXNB2 RNPEP STX12 TALDO1 TPM3 VEGFD WFDC2
Column: mmc5.xlsx-S8-Gene

Paper: PMC11252953
